Paper: PMC7653920 (part 2 of 3)
Source: Rummagene, which extracts columns of genes from supplementary tables. Genes are given as human symbols even where the study used another organism, and not in the table's order.

Column: 41467_2020_19350_MOESM4_ESM.xlsx-S1-7-S1-7_DEGs_upregulated_in_MΦ_2-fold_difference_compared_with_all_other_cell_clusters
Caption: differentially expressed genes (DEGs) by comparing each cluster with the remaining clusters (Supplementary Fig. **1**)  Supplementary Dataset 1
Genes (343): MYO1F, C1QC, RASSF4, PLEKHO1, CXCL8, NCKAP1L, RETN, NCF1, CX3CR1, MNDA, CD3E, CST7, TYROBP, FGD2, H2AJ, ARL6IP5, CLEC10A, DOCK10, LCP2, CIMAP1B, CSF2RA, MPEG1, IL18, IRAG2, SELL, TYMP, SERPINA1, ACAP1, CD53, VAMP8, IL7R, STX11, ARHGAP45, GZMB, S100A8, CYTIP, PTPN6, CYRIB, RASAL3, TAGAP, GPSM3, HCLS1, RNASE2, FUOM, SLC11A1, HCST, IL2RG, PSME1, SRGN, S100A12, SIT1, CSF1R, TNNI2, ITGAM, VSIG4, ARPC3, DOCK8, FYB1, IDH2, LTB, NAMPT, CYSLTR1, ANXA1, PSMB9, GRK2, CCR2, PRR13, CSK, TNFRSF1B, DPP7, FCGR2A, CCL4L2, EVI2B, ARHGDIB, GPR84, DOK2, SLAMF8, CASP1, IRF7, CD74, CTSS, GZMA, CD68, BCL2A1, LAP3, GPR34, UCP2, RAP2B, NAAA, RGS2, TNFSF13B, RILPL2, IKZF1, FCN1, CD1C, CLEC5A, SIGLEC10, GLIPR1, BID, RELT, CD1D, CD3D, DBNL, NKG7, DUSP2, TLR1, CCR1, HAVCR2, TLR10, RAB11FIP1, RAC2, BATF3, CD83, KLRB1, IL10RA, SELPLG, TRAPPC1, LILRB2, ACTR2, LY96, PSMB8, TIPE2, CLEC7A, RHOG, CORO1B, CTSZ, LRRC25, OGFRL1, C3AR1, LAPTM5, IL1B, CCL3, MS4A4A, DDT, BTK, ARRB2, VPREB3, VSIR, CCL3L1, GLRX, GPR65, SH3BGRL3, CMTM6, PLCB2, SLFN11, RASSF5, C5AR1, S1PR4, TNFAIP3, PPP1R18, MYD88, CCL5, PRAM1, CLEC4A, ITGAX, LYZ, RGS19, S100B, OTUD1, BLNK, ARHGAP30, PLD4, RNF181, C1QB, POU2F2, CD3G, CSF3R, CARD9, RNASET2, MFSD1, RGS10, CTSW, RNF166, CD37, OAZ1, MZB1, DOCK2, C1orf162, CHMP1B, F13A1, ITGAL, ADA2, CD48, TPP1, SAMHD1, P2RY13, PTPRC, LSP1, CDKN2D, IFNGR1, TNF, AIF1, SEPTIN1, CD7, SNX20, S100A4, HCK, NFKBID, CCL4, TREM2, NAIP, GPR183, MS4A6A, PTGS2, IL1RN, ARHGAP4, GNA15, CLEC2B, SPN, ARL4C, LCP1, IGSF6, ARPC4, KIAA0930, LIMD2, PSME2, CFP, WIPF1, CORO1A, MRC1, C1QA, TRAF3IP3, WAS, CKLF, IFI30, DAPP1, STK17B, APOBR, CEBPA, FGL2, SPI1, CXCL16, GAPT, PTGER4, CD84, XCL2, CNPY3, OSTF1, ARPC2, SMAP2, CFD, FOLR2, TWF2, COTL1, MAP3K8, CD69, SP110, CD86, FTL, ICAM3, TNFAIP8, UPK3A, SAMSN1, FCGR1A, IRF8, CYBA, EVI2A, PLEK, PTPN18, ALOX5AP, DHRS9, PTAFR, CD163, PARVG, TASL, LAT2, CSTA, PLAUR, RGS18, JAML, BLVRB, B3GNT5, CXCR4, MYO1G, ADAM28, TGFBI, S100A9, NR4A2, GMFG, CD44, ITGB7, PLAC8, EMB, SLA, PTPRE, OTULINL, UNC93B1, HPGDS, OSM, LAIR1, CD14, SYNGR2, CD300A, TRIM22, APBB1IP, SASH3, NCF2, CTSB, MXD1, TBC1D10C, DEF6, RHOH, NCF4, ISG20, CIITA, OLR1, BIN2, RNASE6, ADGRE5, FCGR3A, RGS1, OSCAR, CD4, LAMTOR4, LST1, CEBPB, GZMK, EFHD2, H2AC12, MILR1, FMNL1, CYTH4, CD52, LYN, PFN1, FERMT3, MS4A7, SYK, ARPC1B, CYBB, FCER1G, RAB32, PYCARD, CD33, GZMM, SERPINB1, LY86, ITGB2, ARHGAP9, PILRA, PTPN22, NLRP3, AOAH

Column: 41467_2020_19350_MOESM4_ESM.xlsx-S1-9-S1-9_Pairwise_DEGs_between_M_and_T1_using_all_in_vivo_samples_Hs26_27_31
Caption: differentially expressed genes (DEGs) by comparing each cluster with the remaining clusters (Supplementary Fig. **1**)  Supplementary Dataset 1
Genes (99): ID2, PIWIL4, HOXA7, PLPPR3, H2AC1, DCAF4L2, MAGEB2, CSRP2, LIN7B, RHOB, VAMP2, S100A11, RRBP1, SRSF12, HSF2, TPRN, PAGE2, SMS, ID3, MXD4, TOPAZ1, TFDP3, LY6H, NANOS2, USP11, TCEAL4, ADAD2, NKX6-2, H1-6, PLEKHO1, DDX4, TDRD6, DNAJA4, CAPRIN2, STK31, HOXC9, PAGE5, MED10, TSPYL6, DNALI1, SIX1, HES5, EIF1B, ALKAL2, SOHLH1, TEX15, ZNF830, SCT, MRGBP, DLX6, SMARCA1, PLK2, TSPYL5, SAMD11, ASNS, AP1AR, COX8C, UBLCP1, ESX1, VCX3B, DLK1, VCX, CCDC112, DCAF4L1, KLHL35, FST, TDRD1, CTAG2, ID1, HSPB1, CTSF, ARRDC4, SERPINE2, RPL10L, OBI1, VCX3A, NPW, NPB, CDK17, RHOXF1, BEX4, LY6K, KLF6, HEY1, DPPA2, PAGE1, AREG, MORC1, FKBP6, FHL1, YY2, SURF2, MAGEC2, ZCWPW1, EGR4, BTBD6, MAGEA4, PAGE2B, NKAPL

Column: 41467_2020_19350_MOESM4_ESM.xlsx-S1-9-Unnamed_8
Caption: differentially expressed genes (DEGs) by comparing each cluster with the remaining clusters (Supplementary Fig. **1**)  Supplementary Dataset 1
Genes (308): SRM, TRAF4, DSN1, ADISSP, NDUFA11, RANGRF, POLR2D, P4HB, TRAPPC1, GIP, PPP1R3B, NFE2L3, FRAT2, NOP10, CALR, COX8A, LAMTOR2, TOP2A, MRPL20, GSTP1, MDK, ZNF593, HSP90B1, L1TD1, REX1BD, PEBP1, PSMB3, PLAU, XBP1, SNRPE, PPM1N, SNRPB, TIMM17B, EXOSC5, NDUFA6, AEN, ANP32E, SNRNP25, VKORC1, ATP6V1F, ERGIC3, TUBG1, RAB3B, DHX33, UPP1, PDPN, DTYMK, GLIPR2, NPC2, ALPL, MRPL57, LAGE3, UQCR11, AKR7A2, ZNF729, HYOU1, CHEK1, DPPA3, NDUFAF3, VAMP8, THY1, RNPEP, MCL1, CCPG1, UBE2C, MYCL, CALM3, CNPY3, ISCA2, KHDC3L, HINT2, CTSL, SCAND1, MGST3, NAXE, NDUFB1, TMEM134, NDUFB11, SDF2L1, SLC25A39, PRDM1, SELENOH, APH1A, CTSD, GABARAPL1, PHB2, SUMF2, IL12B, DCXR, TXN, IER5, SUSD2, CEBPZOS, HIGD2A, TPP1, MRPL18, EIF4A1, ETV5, RPL23, APRT, MKRN1, LIN28A, TAF11, MRPL49, QPRT, MNX1, NANOG, MMP2, WDR54, ZMAT2, ALYREF, ITM2C, PLBD1, CCNDBP1, STMN1, IER2, TFCP2L1, POP7, SOX15, ZWINT, MRPS16, BOLA3, ARF5, PSMB4, MRPL41, CD63, METTL26, RPUSD3, SDCBP, TXNDC12, NR2C2AP, HSD17B10, EIF3K, SLC66A3, GLDC, MRPS2, CCND2, RHEB, PFN1, RASD1, ELOVL6, MLEC, SLC25A16, PSME2, KIT, BCL2L12, PHLDA3, TMEM160, CDT1, CAP1, RMND1, APOE, NME4, COL4A1, CDK4, PSORS1C2, ENC1, ARF1, DDIT4, ARL6IP1, HNRNPAB, LSM5, SFRP2, H2AX, TMSB4X, TPRG1L, ARL4D, CYC1, DLG3, TCL1A, NANOS3, RPL7, PCBP1, BFAR, ANP32A, PAF1, IMP3, KTI12, NDUFS5, SOX17, POLR3K, FBL, UBE2T, PSMA3, HSPA5, LAPTM4A, CD9, VSIG10, POU5F1, CCNG1, MYADM, RPL41, SLC25A11, ST6GALNAC1, TPI1, ZFP42, BIRC5, SAT1, AUP1, ZNF791, CARHSP1, ARPC1B, TIMM13, TMED4, DSP, TRIAP1, RNASEH2C, GPATCH4, ZFP36L2, RBIS, MKI67, AQP3, SNAPC5, ZNF682, ILK, MRPL15, MYL6, SLC3A2, WDR55, CD2BP2, GPRC5C, MIF, CDX1, PSMB6, PTMA, MPV17, TPM4, TFAP2C, ISOC2, MYBL2, C1GALT1C1, OXA1L, MRPL17, ACAT2, IGSF8, COA3, PPP1R14C, MAPK1IP1L, DPPA5, RCC2, RPRM, PRELID1, AURKAIP1, FBXO45, HDDC3, RAB29, TUBA1C, NDUFA3, COA4, EI24, CENPA, TCL1B, AKAP1, PNRC2, H1-2, TUBB, SERPINH1, SLC7A8, NDUFAB1, POLR1G, CD81, WEE1, TMED9, FNDC5, NOLC1, MYCN, GPHA2, ETV4, RRP9, PRMT5, ATRAID, RPS17, TPM2, CDCA7, STOM, KIAA2013, PYCARD, PMF1, EXOSC6, RPL36A, FTL, JUP, SLC39A1, FLNA, EVA1B, SPTSSA, MRS2, FAM162B, KLF4, APOC1, PSMC3, NUDT1, PIM2, WDR83OS, BAX, DFFA, NEU1, NDUFAF8, RNF5, MRPS26, TOMM22, MSH2, TOR3A, LY6E, DNAJC19, TMEM33, CCNA2, PNP

Column: 41467_2020_19350_MOESM4_ESM.xlsx-S1-10-S1-10_Pairwise_DEGs_between_M_and_T1_using_Hs31_only
Caption: differentially expressed genes (DEGs) by comparing each cluster with the remaining clusters (Supplementary Fig. **1**)  Supplementary Dataset 1
Genes (143): ASNS, HAGH, FRS3, INCA1, USP11, B2M, ARRDC4, YPEL3, FBRS, ZNF830, LIN7B, DLX6, RHOXF1, SRSF12, HEY1, DPPA2, AREG, COX8C, RHOB, ID1, TDRD6, ZCWPW1, NOTUM, RFNG, MAGEC2, DNAJA4, FOXD1, UBLCP1, SLC25A31, EGR4, KLHL35, STK31, NKX6-2, SMARCA1, SUMO4, TPRN, VAMP5, ANXA11, ISL1, PIK3IP1, HES5, EIF1B, FHL1, HOXA7, TOP1MT, CD99, PAGE2, ID3, DUSP5, RPL10L, VCX, CHML, VAMP2, DNALI1, MCRIP2, ALKAL2, CITED4, MAGEB2, SOHLH1, BCAM, CEBPB, SIX1, PAGE1, FBXW5, VCX3A, PIWIL4, OBSL1, SMS, ARRDC3, HSF2, RNPEPL1, HES6, LY6K, PRAME, NMU, MAGEA3, NUDT14, DCAF4L1, ESX1, CTAG2, SCCPDH, CCL3L1, ZFP36L1, FST, MAP3K11, PON3, RNASEH2B, VCX3B, PAGE2B, CDC42EP5, C1QTNF12, PAGE5, DLK1, LY6H, FAM43A, FOXR1, DCAF4L2, TEX15, DPEP3, CDK17, RBP4, TMEM42, CCDC106, SAMD1, AP1AR, EFNA1, TSPYL5, ADAD2, HOXC9, B4GALT2, TWIST1, TCEAL4, SCT, NKAPL, IFI27L2, YY2, KLF6, BEX4, HSPB1, S100A11, CTSF, IRF2BP2, TDRD1, TSPYL6, BTBD6, NANOS2, PLPPR3, MED10, SAMD11, PLEKHO1, MXD4, NPB, OBI1, SERINC4, CSAD, ID2, CITED2, SERPINE2, MAGEC1, MORC1, FKBP6, SCX, NT5DC2

Column: 41467_2020_19350_MOESM4_ESM.xlsx-S1-10-Unnamed_8
Caption: differentially expressed genes (DEGs) by comparing each cluster with the remaining clusters (Supplementary Fig. **1**)  Supplementary Dataset 1
Genes (332): APOC1, LAMTOR2, MAGEF1, SEPHS2, SCGB3A2, KTI12, KXD1, CDX1, ZNF682, CHEK1, KIAA2013, MNX1, RAB15, HSPA5, TMED9, GABARAPL1, TFCP2L1, DHTKD1, PEBP1, MYADM, FLNA, ABT1, FRAT2, IER2, LDOC1, TOP2A, PSMB6, HHEX, FUCA1, TUBB2B, WNT2B, PLAU, NOP10, IL12B, PRR15, MRPS2, VSIG10, C8orf76, DDIT4L, AURKAIP1, ATG2A, RRAD, NDUFAF3, TUBA1C, ANP32E, PPP1R3B, APH1A, HIGD2A, OIP5, H2AX, TIMM22, MLEC, ISOC2, DFFA, TYMS, NDUFB11, POLR1G, IRX4, COX8A, SNRPB, SLC35A2, IGSF8, RASD1, NLRP9, CDK4, TXN, PGM2, NFKBIB, MSH2, GPRC5C, PNP, GLDC, RRP9, PIF1, UBE2C, NUDT16, ABHD14B, VAMP8, CD9, SLC25A11, CNPY3, MIF, METTL26, FDPS, ZNF791, TRNP1, TMSB4X, EIF4A1, RNF5, ATOSB, NDUFA3, CCNA2, SFRP2, ASRGL1, MYCN, ETV4, NDUFAB1, MRPL17, PPM1N, WDR54, PREB, SOCS1, HSPA13, NANOG, RCC2, CDCA3, XBP1, VENTX, BSPRY, C17orf58, ESAM, AUP1, TIMM13, MYBL2, CCND2, RANGRF, CDCA7, CENPA, NUSAP1, COA4, UBL4A, MT2A, MYCL, RIOX1, EXOSC5, TIMM29, ANP32A, UNC119, PHLDA3, ENC1, CALR, FDXR, SOCS4, LY6E, PSMC3, FOXH1, MRPL15, SLC47A1, C1GALT1C1, IMP3, CDK5, ARPC1B, ATP6AP2, A4GALT, ELOVL6, THY1, ALPL, TPRG1L, PTHLH, TAF11, NUDT4, IER5, OXA1L, ACP5, YDJC, AQP3, SOX15, SPTSSA, TCL1B, RAB29, NPC2, SOX17, PABIR3, RNPEP, HDDC3, TUBG1, TPM4, SLC3A2, TRIAP1, INA, CCNG1, SPSB2, BLOC1S4, ERCC6L, SLC43A1, DCXR, RNF181, SNRNP25, SDF2L1, AKAP1, PODXL, MRPS34, ISCA2, PRMT5, NDUFS5, TRAPPC1, EFNA4, MPV17, ST6GALNAC1, CABYR, PSORS1C2, GMNN, ITM2C, RAB11FIP1, EVA1B, MDK, CDT1, HYOU1, ILK, KLF4, ZWINT, FNDC5, DLG3, PEG10, MKI67, TIMM8B, PNRC2, DSP, KIT, NAXE, BFAR, BCL2L12, PRDM1, NDUFA11, GLIPR2, TOR3A, APOE, NEU1, COA3, IFITM1, FAM124B, RBBP9, FAM162B, MRPS16, DDIT4, RPP25L, MICOS13, ZFP42, MRPS26, SAT1, GPATCH4, SPANXB1, RAB3B, PDPN, CTSL, MRPL12, PNMT, ACADS, ZNRD2, TMEM177, HNRNPAB, MRS2, PAF1, NANOS3, SLC39A1, TPP1, QPRT, LIN28A, SLC7A8, BIRC5, ERGIC3, TIMM17B, CNPY2, MRPL10, LMO2, PSME2, EI24, NR2C2AP, FHOD1, EXOSC6, SUMF2, STOM, JUP, IDI1, CD63, UCP2, PAXX, MRPL49, CEBPA, POLR3K, TRAF4, GPHA2, POLR2D, PPP1R14C, ARL6IP1, PRR13, NFE2L3, ZFP36L2, HOXB2, RPS17, NAGA, TFAP2C, TXNDC12, SUSD2, RPUSD3, GCSH, SLC66A3, PHB2, PRMT6, APRT, PLTP, ZYX, RSAD1, EIF3K, EMC7, WDR55, ACE, FBLN5, MKRN1, NME4, BOLA3, VKORC1, UPP1, PSMC4, POU5F1, CTSA, DHX33, KHDC3L, PYCARD, TMEM33, TCL1A, DNAJC19, ZNF729, SLC25A16, ACAT2, AURKB, TMEM160, SERPINH1, CZIB, AEN, PIM2, GIP, BCKDK, PLBD1, MCL1, CCPG1, BAX, DPPA5, RPRM, FUT4, PSMB4, ZNF593

Column: 41467_2020_19350_MOESM7_ESM.xlsx-S4-Unnamed_1
Caption: were collected from the aorta-gonad-mesonephros region of human male embryos at the age of **4**  Supplementary Dataset 4
Genes (1424): NMB, NRG1, TUBB, EID1, ZFP36L1, KLF5, SETD3, CTSL, FCMR, PLBD1, PLEKHA3, TCF3, NUTM1, GBP5, NSMAF, ZNF280B, ADD2, CTSF, DLX5, MADD, MXI1, NVL, LMBR1L, ZNF682, RGS7, LRRC42, DPH7, HEY1, PHF6, MCUB, CCDC82, TUBGCP3, SIGIRR, AARS2, CIC, FAM162B, DUSP4, HOXC9, AADAT, CCDC112, EVI5, MGAT4A, MAP2K5, FHL2, CFAP57, CLU, SHOX2, REEP2, HOXD1, PRR5, ETFB, DCAF4L2, TCP11, SLC43A1, TDRD5, RPL41, DPM3, VPS26A, ABRACL, GLCCI1, C19orf38, RFX6, GNAS, CARHSP1, QPRT, ACP5, MYG1, DTD1, BEND3, LANCL1, TMEM205, IL13RA1, CXCL14, SHISA9, ZFP42, PER3, ATG2A, TAF2, ETV6, AGMO, MCRIP1, TMSB10, TSPYL2, CD9, ARHGAP20, SUCLA2, SKIDA1, FBLN1, GOLIM4, LRRC27, H2AZ1, MXD4, LACC1, ENC1, RASGEF1B, TRIM29, TMSB4X, ZNF521, DCAF12L1, SOHLH1, GOLGB1, SPATA6, SEMA3C, ANXA6, SOSTDC1, PKN1, SUSD3, NFE2L3, RALGPS2, EFHC2, RGS2, TMEM39B, ACVR2A, CCDC73, PIM2, RRM2, TBL1XR1, MAGEA4, NDRG2, CCNO, MAVS, GNAL, NIPA1, PIWIL2, NRAP, ACTL8, PENK, KMT2B, TUBA3E, DBX2, VKORC1, CATSPERG, EEF1D, ARL4A, SSBP3, PHF21A, APRT, THYN1, TPM4, PLAU, MT1X, CCDC91, CDC16, GOLGA1, PCED1A, BBX, LDHA, GMPPB, KDM2A, MORN2, MGST3, FAM53B, CEP85L, DACH1, PEBP1, FABP5, USP42, EPS8, DUSP10, ARPC1B, RAB11FIP1, WFDC2, REV3L, IGSF1, NT5DC2, C12orf57, MRPL15, POLR2L, PACS2, FHL1, FAM9B, SIK3, PYCARD, HBE1, ZNF589, ADGRG6, HENMT1, GYG1, GFPT2, SNAPC2, RBM46, TXNIP, YPEL5, ACADS, MINDY2, CDC42EP1, ABCC9, TPD52L1, GABARAPL2, MRAS, TRPS1, PRKD1, IL12B, MEIKIN, TSPAN12, PHLDA3, PLOD1, LOXL2, GATA2, COL1A2, TSPYL5, ANXA3, PLXNA2, HBZ, EIF3I, ADAD1, BICC1, TCEAL9, NT5M, SMARCD3, GPS2, FGF9, TPTE, PDCL3, COL4A1, COXFA4L3, ALDOC, SLC30A3, XBP1, RBFOX3, RPL13A, GUCY1B1, MED13L, RHOB, NDUFAB1, ALDH4A1, RCC2, HDAC8, ARL4D, FAM117A, MYH9, RBM4B, ACSS2, BRD2, STK32B, OGFOD3, MKNK2, MAD1L1, ABHD10, ZFR2, PCYOX1, STPG1, USO1, RPS15A, DNAJB1, NANOS3, ITM2C, JUP, KYNU, SHQ1, AEN, TDRD1, BAIAP2L1, CFAP97, ARHGAP1, MB21D2, HECTD1, ILK, SYTL3, COLEC11, ACTR1A, DNMBP, MARCHF6, SLC25A1, PI4KB, TOB1, MACO1, FKBP11, SHKBP1, SMAD4, RICTOR, LRIF1, ZNF490, ALKAL2, GIP, TADA3, FHOD1, KRT25, PNRC1, ZNF827, A4GALT, PLGRKT, NBPF8, RPL36A, FUCA2, ROPN1L, ABHD12B, STX8, BFSP1, DUSP7, CMAS, HSPBP1, BCL11A, PRR13, GCNA, PNP, RGMB, CDK17, USE1, TRAF3, COX7B, PHC2, FKBP2, PIWIL4, MYBL2, RAPGEF4, ARL6IP4, EFEMP1, JPH1, RAB38, TBC1D22B, TJP3, PSMA8, RUNX1T1, FNDC5, KIFAP3, GABRA3, TIMP4, ZNF652, TTLL1, ID1, SVBP, ZBTB16, DPPA5, CBR1, ATP1B1, SWT1, SPATA33, DHX33, TLE4, ATOSB, ASAP1, PON3, JPT1, TSPAN3, MEIOB, ARHGAP39, CALR, ANXA2, PAX6, BANK1, CCDC172, AP3D1, SLC35F2, TMED9, TBPL1, CTSC, CHORDC1, NRIP1, CHD3, MYCBP2, HAGH, ID3, CDC42EP4, PRELP, SMAD1, TSACC, SHPK, CHCHD6, DOCK8, IFT57, B4GALT6, KLHL23, MAP2K7, RALY, MTMR3, CDKL3, GGCT, SOAT2, KHDC3L, TEX101, ELOVL6, MMP11, GIT1, MYT1L, SLC35A2, TJP1, PRDM14, CCNJL, STAG3, HOXB6, FUOM, AREL1, PAM, CPNE8, EPN2, ARRB1, EMC7, MAGEB6, CAMK1D, ABCB8, SLCO1B3, MYL9, ACTC1, GSTP1, PITRM1, F2R, TCL1B, SERPINB9, TUFT1, THRA, VAV3, SPCS1, OXA1L, NRK, FLVCR2, VCX3A, TMSB15B, FAM124B, TMSB15A, TAF7L, CACNB4, CRACD, CAVIN3, ZNG1A, NLRP9, YPEL3, PRKAR1B, LRRC34, IQCE, MORC2, RYR2, CLDN6, ZMYM2, PPM1J, KLF10, TXNDC12, SLU7, ZFYVE16, PALLD, METTL27, FUCA1, TAGLN3, TAF11, HNRNPA1, HLA-A, MYCN, TOPAZ1, ECHDC1, ZBTB43, SCGB3A2, ABCA5, SIX1, ERRFI1, FRA10AC1, USP11, MMP2, ASCC1, RPL27A, FCHO1, PTOV1, DENND1B, EPB41L1, USP9X, KLF6, CPNE5, C11orf65, TOP1MT, MAEL, CSNK1G3, ST6GALNAC3, RBM8A, CABLES1, KCTD13, TCEAL4, APBA2, ZMYND11, CYP2S1, DYNC1LI1, DENND5A, ZGLP1, APPBP2, NRXN1, SLC25A14, NAA60, SPIN1, RFPL4B, MIDEAS, PARP8, HILPDA, FKBP6, SH3PXD2A, GALNT2, BAX, RASD1, ESX1, INCA1, SPOCD1, SSX2IP, TBC1D4, RPL10, EYA2, ZFAND3, PRSS36, MAGEA6, HSPA1B, DNAH3, CYLD, CYRIA, CHN1, ITPRID2, ZNF236, LTBP3, FBXW5, COX7B2, CHMP4A, C9orf43, FMR1, PASD1, ERBB3, SPAG6, CCDC122, TMEM160, PAK4, FOXJ2, CDCA7, DLG3, HYDIN, CNTRL, CCNI, SPO11, ZNF267, PAGE2B, GNAI1, FXYD6, OXR1, EGFL7, TNRC6B, SATB1, MRPS21, HDGF, MSL3, PNMT, ZNF518A, MRPL34, MYOM1, NKIRAS1, PAGE5, DNAH7, CCDC88A, BTBD6, CNTNAP2, SDAD1, CFAP68, ANXA11, DYRK1A, TFDP3, ETV4, ADTRP, FBXO11, TIMM10, PUDP, FKBP8, ZNF791, HTATIP2, PSORS1C2, TRMT10A, MBNL1, SLC25A11, SIAH2, IFT88, SCAMP2, CIART, HMGB3, DPPA3, LEF1, RNF157, NDUFB11, FBXO4, ALDH1A2, RPS14, CCDC88C, PLAC8, UBXN6, SMS, VSIG10, MVB12A, TP53I3, PDCD4, MAL2, CHD5, CAMSAP1, DDX4, POU5F1, SPART, PCOLCE2, LY6E, ATP6AP2, PIK3R3, TBX3, CCPG1, NPC2, BOK, CAPRIN2, HSF2BP, HMGN4, FN1, ACE, KTN1, SOX13, CLEC4C, TSPAN33, USP2, PKD1L2, RFPL3, RNASEH2B, NUSAP1, ARRDC4, LMF1, ELOVL4, PPP2R5D, VAMP2, COBL, CAST, PSMB3, FAM174A, PPP3CA, RPS29, PHF13, MCRS1, MCM10, SNRPB, CYP11A1, ERICH1, POLI, CDK6, MICOS13, RGMA, RAB28, TAGLN2, KCTD2, TLK1, C19orf84, TRAF4, MED19, TCF7L2, SRSF12, TFCP2L1, FOXP4, CHST2, PRSS23, PIK3CG, PDLIM7, ALX4, EEF1A1, REC114, SH3GL2, TANC2, AGAP3, ASPH, SLIRP, CNN2, GPRC5C, KLC1, VPS13C, RTKN2, DSG3, DUSP22, FABP3, RHOXF1, CFAP92, DNAJA4, SNRNP25, NPW, INTS12, APOE, SNRPD2, LY6G5C, TUBB3, JMJD1C, MORC1, PPP1R9A, COPS7B, DNAH12, PIGH, FMN1, RBCK1, CCDC152, ATP5MC1, HOXC10, TENT4A, FRAT2, LHX6, SINHCAF, MLLT3, DES, BEX3, ACTMAP, ABCG2, MTLN, CSRP2, FOXR1, HERC1, PHF8, MPDZ, MRPS6, RBP4, CADM1, KAT8, NQO1, CDX1, SDCBP, LPGAT1, MTX2, DMD, CYP4X1, MTHFD1, XPOT, TEAD1, ZFAND5, CASP7, CHMP2B, IRGM, ARHGEF19, PDZRN3, CA2, PGF, ATP6V0C, CENPA, PIK3C3, APOC1, DCTN4, DCAF12, TFAP2C, CEP131, STRA6, COX8A, NANOS2, BEND4, NDUFA11, GFRA3, NEO1, CHP1, NCBP3, WASF3, CALHM6, MSI1, FKBP14, SLC38A7, SLC41A3, SNRPE, TEX12, MARCHF10, DGAT2, DMRTC2, COX7A2, RIT1, FBXO7, OBSL1, VCX3B, RPL10A, SECISBP2, YBX3, TLE5, POLE4, KCMF1, NPNT, MPV17L, PAQR3, TOR3A, ZNF592, SPA17, TMCO1, NXT2, ROBO1, DCAF4L1, AQP3, CLGN, OSBPL8, CEBPZ, BIRC2, NICN1, MANSC1, MAGEB2, ME2, RPS26, HSPA4L, MTDH, GNG12, RASEF, TSPYL6, MYO1C, PELI1, PIP5K1B, BRD1, POGLUT1, CXXC4, ANKRD27, NFATC1, GPHA2, HIGD1A, DCAF4, ISL1, STK31, GNPDA2, ARHGAP35, LZIC, UQCRH, TRAPPC5, CREBRF, BZW2, NEU1, WHRN, RPS4X, DNAJB6, FBLIM1, ZBTB38, NFKBIA, SNAP91, SIRPA, PDPN, MOK, TP53TG3D, EFNA1, FARP1, ASZ1, FAIM2, PPME1, RASSF2, CFL2, TEX15, SYCP2, ZBTB33, ACTG2, ALKBH5, ZFAND2A, COTL1, SYCE3, ELAVL2, CD81, ZDBF2, MEIS1, PTN, NEDD4L, ARHGEF26, SCCPDH, EPB41L3, SOX30, CNPY2, PYY, POLR3GL, TP63, HCFC1R1, ZNF830, TMEM42, HADH, S100A13, KIAA2013, RASAL2, DUSP5, RRAGD, POMC, RXRA, MTUS1, TCF7L1, NDUFS5, TFAP2A, ZNF138, DECR1, CFLAR, NANOG, STAT1, NCK2, C5orf58, SH2D4A, DPPA2, EIF5, DNALI1, GLDC, RAD9B, NFKB1, PPP1R36, ANGPTL4, NGLY1, ZUP1, SLC25A16, HES1, PLK2, RAP1GDS1, PABPC4, ACSL1, ATP6V1B1, KLHL35, TET1, SPTBN2, C6orf62, TXN, PITPNA, SERPINB6, PCED1B, BFAR, GLO1, MRS2, MAP2, SAGE1, CTNNBIP1, GMPS, NOTUM, BAIAP2, OLFML3, AKT3, CHIC2, CDC42EP3, CD55, RBM27, SUPT5H, L3MBTL3, VAMP8, RUFY3, SLC12A2, CNN1, RAB15, EXOSC5, NOP10, LY6H, ZBTB20, PVALB, MUS81, SMARCA1, EIF3K, IFT25, COG6, DMRTB1, DHTKD1, NAGA, USP31, GPC4, VAMP5, SFRP2, RBM44, TCP11L1, ZNF280C, CAND2, TTC3, MAGEA11, MGST1, SPR, CTSH, DENND2C, MSH2, NDUFAF6, WDR1, SERPINE2, EMB, PODXL, NDRG1, ARHGAP21, MAT2B, ZNRD2, PLEKHA5, KIF3A, HERC2, LDHC, HSF2, SLC25A31, PLPPR1, EPHX2, ILKAP, SNAP23, BPHL, STOM, ZCCHC2, NUDT14, EIF2B2, VCX2, BEX4, PLPP2, PABIR3, SUPT20H, B4GALT3, SEPTIN7, RPS2, KCNQ2, XPNPEP1, KANSL1, FBLN5, FOXP1, NRBF2, RAE1, PPP1R14C, COL4A2, GBP2, MAGEC1, ZBTB18, BTBD3, COL9A1, POTEF, B3GALNT1, EGR2, CCDC186, ASPA, DMAC1, ARL6IP1, HSPB1, ZNF507, FTCD, UBE2E3, TOMM7, IFITM3, ARID3B, TESC, STK24, ABLIM1, ACOT4, UBE2E2, FBXO47, BNIP3L, ASNS, TCL1A, SLC7A8, MBOAT2, DPPA4, BOLA3, PARP15, DYRK4, THAP1, UTP4, EID3, NBR1, IFT172, PRAME, IMPDH1, BAZ1A, EPB41L4B, LMO7, RPL10L, BSPRY, CNIH3, SURF2, TCEAL8, ANO10, PAGE2, PPIH, FDXR, CABYR, TSC22D1, BZW1, TMEM144, SOCS4, PSME2, LIMCH1, CD38, OSR2, NR3C2, SMC1B, MSH6, PSMB6, ME1, CD53, TAF4B, SHC4, ECSIT, KLC4, SYPL1, PEMT, CTHRC1, CAMK2B, ADA, ARHGEF33, NR2F1, SLC3A2, PPFIA1, THBS4, CLK3, STIM2, CIBAR1, CRIP1, ST6GALNAC1, HINT1, ST6GAL1, DUSP6, GABRR1, PEG10, TWIST1, ZC3HAV1, SPTAN1, ESAM, TUBA3C, ISG15, CFAP221, MAN1A2, CXCL9, ATP6V1C1, SOX15, AFF3, CIB2, UBE2L6, TSC2, AURKC, FSD1L, AK9, AMPH, C5orf47, SNX30, ABCA3, LRRFIP2, ARMCX3, INPP1, TDRD6, MAP7D3, GDPD2, NBPF10, ZNF25, RAB41, ADAD2, TANK, RIPOR1, ETFA, COX8C, C20orf96, CMTM7, ANKRD42, ZNF800, ABHD14B, GNG4, MKRN1, ABCC1, TCF7, MPP7, NR3C1, SAT1, NINJ1, ZNF729, TRIM36, TFDP2, RRBP1, METTL16, RNF181, PHF1, MLH1, SUMF1, SLC40A1, IRF2BP2, RNPEP, FAM50B, HDAC5, GARRE1, DLK1, KIAA2012, RPL22, MAP6, TUBA1C, IRGQ, CPA2, CACFD1, FST, SERPINF1, BLVRA, NPFF, MDM2, NDUFA3, MRGBP, ALPL, UTS2B, ARRDC3, STARD8, ATP9A, ADAMTS5, STK17B, GMDS, RAMP1, GABARAPL1, ZNF716, AP1AR, KIT, YY2, SF3B3, BEX2, IFITM1, CNOT6L, NBPF1, WASF1, GAGE2A, RPL23, MED10, HOXB7, SHISAL2B, CASD1, TMEM216, IDH3A, CTSA, MAGEC2, SUGCT, MED27, HEY2, AKAP1, ANKRD50, LRRIQ1, TBC1D12, TEAD2, NELL2, MAP7D2, MAB21L3, RMND1, DLX6, CYSTM1, HDDC3, TPM2, HOXD8, FLNA, TPP1, SUSD2, CA8, DDIT4, TCF4, EIF1B, MAGEB1, LSM6, BAG6, SHD, TRIM24, NTRK3, KAT6B, NKAPL, ZNF593, CHEK1, PSMC3, FAM133A, SELENON, SLC66A3, TSPAN15, MIER1, GNPDA1, RPL26, CDT1, GPBP1, PAGE1, RPL22L1, HSPA5, STN1, CD63, CSMD3, DHX35, PSMD14, BID, SMYD2, PDK2, TOMM34, ESRP1, MFHAS1, UROS, MPP1, PLEKHO1, IFT46, RPS8, PSTK, TKTL1, LGALS1, SGCG, CCDC106, SLC47A1, ANKRD31, POLR2A, TOM1L2, DPEP3, UAP1, COL22A1, C1orf146, FGFR1OP2, NDUFA7, PTBP2, MBP, CLOCK, PRKAG2, CLEC4D, CRYBG3, TMEM80, GPR161, CNPY3, WDHD1, SSBP2, RASL11B, SBNO1, MCRIP2, KRABD1, LAMA4, PLPPR5, ZBTB11, NAB1, STARD10, RPA3, DCTN6, FAM178B, MVP, ARHGAP17, ZCCHC10, EPB41L5, ZNF410, THY1, PPP1R3B, VCX, IQCB1, GPX2, INTS10, MLEC, SDC1, MLF1, RYK, NFIA, ZCCHC14, DBI, NICOL1, MPRIP, TRAM2, P4HA2, MPP2, VWF, NEIL2, IQCK, DEDD, NOC4L, KCNAB1, NDUFB3, NT5C2, ATP2A3, SYT2, RBKS, VGLL4, LIN28A, RAB3B, HMGN3, SPRY2, ID2, RHOD, AREG, MYL6, PLTP, CCDC178, PIN4, ATG4B, SKA2, FBXO25, FBXW7, C14orf39, ODC1, CTCFL, SYNE1, PPM1N, PTPRM, MRC1, IMPACT, HYLS1, CCND2, UBLCP1, KDM1B, TMEM33, TRANK1, POLR3K, ZNF486, RPUSD3, MAPRE3, NMU, AGBL5, BMPR1B, MCL1, RPL7, RCN2, MINDY3, LTBP1, WDR45B, STRN4, PPIC, UPP1, PPP4R3C, ZCWPW1, VRTN, PELI2, LCA5, FAM228B, PHLPP1, NAALAD2, OBI1, GPR137, S100A11, RAB29, GLIPR2, GLUL, SYNJ1, HSD17B10, AGGF1, MAP3K11, TENT5A, SPATS2L, TASOR2, ERICH5, B4GALT2, ZSCAN9, RPS3, NDRG4, TENT5B, KLRG2, CD82, USP3, LRIG1, MAGEA3, PLD6, RPS27L, RPS13, MAGEB16, C1orf50, SPTSSA, UXS1, GRB10, SEL1L, TRIAP1, FBRS, WNT2B, SYCP2L, DDHD2, WIPF3, RPL11, LIN7B, ZNF516, CREBBP, ATP6V1F, DGUOK, PARD3, EFNA5, CIB1, PPP6R1, NFIC, CSNK2A2, SYNGR3, ART3

Column: 41467_2020_19350_MOESM5_ESM.xlsx-S2-1-Supplementary_Dataset_2_DEGs_between_cell_clusters_in_vitro
Caption: gene expression patterns across the M-to-T1 transition and found that GC specifier genes (SOX17, TFAP**2**)  Supplementary Dataset 2
Genes (82): PLP1, PSMB8, USP44, MT1X, CA14, WDR54, JADE1, CCNB1IP1, FOXD3, SLC30A1, SOX2, STC1, GFPT2, CNMD, CLDN3, TNFRSF12A, RRAS, IGF2BP3, CGN, PHC1, TFE3, TTC9, HOMER3, SRY, SFRP1, MYCN, TTYH1, NIPSNAP1, MT1G, MFGE8, CD24, SCRN2, PDGFA, APELA, CACNG7, SALL2, RND3, FEZ1, PMEL, GUCA1A, LRRN1, OLFM2, DNMT3B, TDRP, RAB12, SLC7A3, FGF2, PRDM14, TCF7L1, SDC4, SOX11, HAPLN3, TSTD1, FEZF1, BST2, TRIM24, SALL1, TMSB15A, ATP1B2, NPTX1, GPC2, CGNL1, TMEM125, PODXL, C6orf141, GPR176, DPYSL3, FZD7, BBC3, MT1H, UBE2L6, TMEM59L, CA11, RARRES2, OLIG3, CXCL5, VCL, TERF1, RASL11B, ZIC5, AASS, CXCL3

Column: 41467_2020_19350_MOESM5_ESM.xlsx-S2-2-S2-2_DEGs_higher_in_iMeLCs_by_multigroup_comparison_FDR_0_05_fold_change_2_compared_with_all_other_clusters
Caption: gene expression patterns across the M-to-T1 transition and found that GC specifier genes (SOX17, TFAP**2**)  Supplementary Dataset 2
Genes (323): CAVIN3, CSKMT, S100A11, PRAC1, TDG, SLC7A5, TPM2, NOP16, H2AC16, NDUFAF8, CENPX, IFRD2, NUDT22, MEIS3, KDR, METTL17, FGF4, MVD, TMEM158, CENPM, GLMP, NOP10, MRPL58, CHMP4C, JUN, MRPL9, HSD17B10, BAG2, FKBP14, HMMR, TAGLN, ODC1, BOLA3, S100A6, FGF8, STX10, FGF17, CDK5, GAD1, ILK, EOGT, MLX, CHPF, TARBP2, UQCRQ, PCK2, PSMC4, CORO2A, DEF8, CDC20, RNF26, MRPL55, CLMP, MIXL1, IFITM1, H1-5, GAL, B3GNT7, CLPP, RRAGA, FBXO5, PLK1, EPHX3, ANKRD39, B3GAT3, UQCC5, CDA, B4GAT1, FASTKD4, ICAM3, NQO1, NCAPG, TAGLN2, TIMP4, MFAP4, PAQR4, NODAL, QPCT, CCNA2, CCDC8, H2AX, CDCA3, PLSCR1, TFPI2, MAP1B, CYP1B1, NPM3, DDX56, MPST, DDX49, COL6A2, FLNC, SCLY, FAM241B, LEFTY2, FTSJ3, PITX2, MLLT11, GLIPR1L1, UTP3, RPP25L, UROD, HACD1, FOXM1, CHMP1B, ACHE, URM1, EFNA4, TCEAL9, UTP14A, UFD1, FABP5, PACSIN3, HPDL, CER1, PHLDA1, HSPA1A, SCAND1, SC5D, CDKN3, BEX2, YDJC, GPX8, RGS19, GSC, GADD45B, OSGEP, SERTAD4, GSTO1, SOWAHC, SCNM1, KNSTRN, MAP2K3, GMPPB, CCDC51, CHAC2, ACTA1, CTXN1, TEDC2, MCM5, SOCS1, TOMM5, TGFB1, RRM2, SLC39A8, CHCHD1, PMEPA1, NMRK2, CAV1, INF2, TUBB2B, EXOSC4, DCTPP1, UQCRHL, FADD, LEFTY1, SMIM30, PGAP2, CXXC1, TPGS1, HSPA1B, DPM1, ZNF593, BLOC1S4, NME2, CDR2L, SMIM10L1, P2RY1, CLSPN, MCAM, BMP4, RTKN, TIMM22, EMP3, SFN, IRAK1, CALD1, CHCHD10, GDF3, EPHX1, PYGL, HIGD1A, RILP, TMEM223, MRPL34, COL1A2, DSEL, COMTD1, ARHGDIA, CBR1, SRRD, ANXA1, COCH, DUSP6, PSMD3, DUT, NEFM, DHRS7, PYCR2, SPP1, FGFBP3, SHISAL2B, CCDC85B, MPG, GPR37, POP5, C8orf82, SIGMAR1, CRYGD, NTS, TIMM44, REEP4, MYC, EPHA2, WNT3, GMPPA, RHOB, PRAC2, RPL22L1, FOXB1, PIGW, GLA, PIM1, HSPBP1, NANS, H3C7, MRPL27, TRIP10, COA6, DACT1, SAPCD2, ANKRD9, SLC5A6, ENDOG, PHLDA2, FADS1, IER3, NEU1, RANGRF, RTP1, CITED4, MANF, CEBPB, SLC2A6, NDUFA6, RNF113A, TMEM177, TRABD, AFP, TRMU, HSD17B7, MRPL21, NUDT15, LRRC45, AURKB, CDT1, LIMD2, H2AC20, CEP15, IDI1, UBQLN2, HRAS, TWF2, ARSL, FJX1, FKBP11, RBP1, FGF19, RAB5IF, SP5, TIMM8B, TLNRD1, ETS2, DOHH, H2BC9, H3C8, TYMS, CBR3, PEA15, KCNG1, BCS1L, SLC38A5, CD44, GAP43, BEX1, STUB1, MYL7, DMRTA1, MSRB1, HMGCS1, EOMES, VGF, ESRRA, TACO1, TMUB1, FSCN1, H2AJ, TIMCC, CHCHD5, UQCC4, AURKA, ALDH3A2, CBLN1, LSM10, SDF2L1, PCDH10, FZD5, ZFPL1, ZNRD2, AUP1, FAM111B, FST, H3C2, H2AC12, SPRY2, ECHDC1, DKK1, TUBB2A, ANXA5, SOX18, SEPHS2, SDHAF1, TP53I3

Column: 41467_2020_19350_MOESM5_ESM.xlsx-S2-3-S2-3_DEGs_higher_in_hPGCLCs_by_multigroup_comparison_FDR_0_05_fold_change_2_compared_with_all_other_clusters
Caption: gene expression patterns across the M-to-T1 transition and found that GC specifier genes (SOX17, TFAP**2**)  Supplementary Dataset 2
Genes (233): ZBED1, RUFY1, PRLR, SOSTDC1, NNT, PRKAR2B, C11orf96, NFKB2, ALPL, FAM20A, CAMK2D, SLC16A10, CXCR4, SLC36A4, WDR55, LRP4, SLC49A3, MSX2, FGF16, KLF4, TUBA1A, TCEA1, PHKA1, TRIML2, CDC42EP4, PHLDA3, LAD1, EDN1, PLPP1, GSN, GMPR, TMTC1, OLFML3, WASL, F2RL1, ABCD4, ST14, RAB15, DCPH1, PTAR1, KRT7, NETO2, VWA1, ACADL, SLC25A44, RTL8C, TMEM123, IFITM3, ATN1, JUP, CAPN2, ITM2C, RHOU, HPGD, VASH1, GSTA4, FNDC4, COLEC12, GPRC5A, GSTA2, LAMP2, SREBF1, PROS1, FURIN, GPNMB, KLRG2, TRH, S100A16, DLL1, IL6R, TMT1A, PVR, CA2, ANXA3, B3GNT2, ZNF614, ZNF600, RRP9, LACTB, SIDT2, TRIM38, NECAB1, ECE1, PLBD1, CHST12, TMEM132A, KRT8, SPATA6, HSBP1L1, VSTM2B, HS6ST1, PKP3, SLC2A3, TMEM184B, ST6GAL1, TMPRSS13, IRX6, SOX15, LHX1, COMT, GPX2, TRIM17, GLIPR2, PTK7, REEP6, ABHD12B, PTCH2, CRHBP, KLRB1, CLDN4, SOX17, PPP1R15A, TMEM178A, KAZN, S1PR3, DSP, COL9A2, ENPP1, ADAMTS19, ZNF552, ACSF2, ARID5B, MYL3, EEIG2, PYDC1, FEZ2, NDUFAF7, TMED5, KCNK12, ID1, PLOD1, RAB3B, MMP2, CTNND1, SLC7A8, PFKL, EPPK1, KIF5B, PRKAB2, CPXM2, PEMT, FRMD6, HAPLN1, FNDC10, SLC4A8, PYCARD, ACVR1, NPAS1, ACTN4, SLC16A2, CAPNS1, CHST2, ANGPTL4, CFAP95, TRPC6, NLRP12, PCP4L1, TAC3, MPZL1, WNT2, IRX1, DMRTA2, S100A14, NUCB1, TMPRSS11E, ACTC1, PROM1, MMP15, RASD1, PON2, RHOBTB3, BPNT2, GPAM, TFAP2C, BTG2, ZNF486, ATP13A2, PCSK7, COL17A1, CORO1B, TRIM2, IL6ST, USP32, LBH, PCSK1N, CACNA2D2, MSTO1, FOLR1, AACS, EMB, LCP1, RNASE1, ENO2, PRODH, UNC119, POSTN, LAMA4, COL23A1, CHI3L2, TPM1, DCTN5, ADM, MYBL2, BICD1, SAT1, ARL4D, ST8SIA6, CIMAP3, RAB11FIP1, ARMCX3, ATP6AP1, KLHL18, WWC3, SOWAHD, SGK1, MX1, STOM, BAMBI, SOCS3, NRBP2, SLC6A6, SLC44A2, CLEC4D, NUDT4, FLNA, IGF1, SH3BP4, UBALD2, ADAMTS8, ATP6AP2, C2CD4C, MMP14, AGL

Column: 41467_2020_19350_MOESM5_ESM.xlsx-S2-4-S2-4_DEGs_higher_in_MLCs_by_multigroup_comparison_FDR_0_05_fold_change_2_compared_with_all_other_clusters
Caption: gene expression patterns across the M-to-T1 transition and found that GC specifier genes (SOX17, TFAP**2**)  Supplementary Dataset 2
Genes (63): ZNF775, PPP1R14C, ST6GALNAC1, TFCP2L1, EPHB4, DLG3, DPPA5, CTSL, PSORS1C2, RNPEP, KIT, ACE, GIP, GPRC5C, WNT2B, TCL1A, CRIP1, CFLAR, TMC7, PHTF2, RPRM, ACVR1B, AQP3, RAB29, MNX1, SULT1A1, SLC66A3, HCAR3, ZFP42, OR7E24, CEBPA, LRP10, ELOVL3, TOR3A, SUSD3, RGS10, NANOS3, RAB11FIP4, PIWIL1, TUFT1, KHDC3L, ABHD14B, VSX2, UTF1, BSPRY, ACADS, VAX1, IL12B, TAGLN3, RASSF2, GPHA2, FAM162B, SHD, TJP3, GJA4, CDX1, APOC1, ESAM, TCL1B, SH3TC1, ETV5, IRX4, IER5

Column: 41467_2020_19350_MOESM5_ESM.xlsx-S2-5-S2-5_DEGs_higher_in_TCs_by_multigroup_comparison_FDR_0_05_fold_change_2_compared_with_all_other_clusters
Caption: gene expression patterns across the M-to-T1 transition and found that GC specifier genes (SOX17, TFAP**2**)  Supplementary Dataset 2
Genes (11): PBX2, PHF8, EGR1, ASB9, GXYLT2, AP3M1, MEX3B, PIP4P2, GFRA3, FZD8, PRXL2A
